Paper: PMC7807043
Gene lists read by software from the paper's tables and supplementary files (Rummagene). Names were converted to human gene symbols, whatever the organism studied; row order is not kept.

Column: 41598_2020_79124_MOESM3_ESM.xlsx-VEP_BioMartAnnotatedGeneList-Unnamed_1
Caption: regions. The entire list of 133 selected variants can be found as Supplementary Data **S2**  Supplementary Dataset 2
Genes (38): ATP10D HLA-B DNAJA2 PGBD1 HLA-DRA ZNF337 DDB2 CARMIL1 TAP2 CEP128 OR8J1 NOTCH4 PSORS1C2 LRRC55 PTPRJ TSPAN5 NOTCH2 ABCC12 BTNL2 TCF19 REG4 HLA-DOA PARP8 DEFB121 PPARD RHOJ ZSCAN16 OR5J2 APLNR ALG10B HLA-C MYH11 GPT2 NKAPL UBD HLA-DPA1 OR2B8 LRRC38

Column: 41598_2020_79124_MOESM3_ESM.xlsx-VEP_BioMartAnnotatedGeneList-Unnamed_2
Caption: regions. The entire list of 133 selected variants can be found as Supplementary Data **S2**  Supplementary Dataset 2
Genes (39): BTNL2 OR5J2 PTPRJ DEFB121 PRAG1 NOTCH4 CEP128 ABCC12 TCF19 GPT2 LRRC38 NKAPL HLA-DPA1 DNAJA2 PGBD1 ZNF337 OR2B8 HLA-C PPARD OR8J1 TAP2 APLNR PARP8 NOTCH2 UBD HLA-DOA RHOJ CARMIL1 HLA-B TSPAN5 PSORS1C2 HLA-DRA DDB2 ZSCAN16 ATP10D REG4 ALG10B MYH11 LRRC55

Column: 41598_2020_Article_79124.nxml--gene
Caption: be used to assign individuals into clusters based on biological (ancestral) or geographical (continental) boundaries3**1**  Variants with strong signatures of selection in coding genomic regions sorted by ihs scores from most negative (top) through least negative to most positive (bottom)HLA-DOANOTCH4TAP2HLA-DPA1PGBD1NKAPLAPLNRALG10BPSORS1C2ZSCAN16ZNF337TCF19OR8J1LRRC55OR5J2ABCC12LRRC38
Genes (17): ZNF337 OR5J2 PSORS1C2 HLA-DPA1 TCF19 LRRC55 ABCC12 LRRC38 OR8J1 ZSCAN16 APLNR NKAPL NOTCH4 HLA-DOA PGBD1 ALG10B TAP2
